Paper: PMC4106230
Gene lists read by software from the paper's tables and supplementary files (Rummagene). Names were converted to human gene symbols, whatever the organism studied; row order is not kept.

Column: 2049-1891-5-32.pdf-2-Gene_symbol
Genes (6): CYP1A1, CYP2A6, GSTM4, OGDHL, ADH1A, CYP1A2

Column: 2049-1891-5-32-S3.xlsx-Sheet1-Gene_Symbol
Caption: liver DEGs between pigs with extreme high and low backfat thickness levels (Additional file **3**)  Additional file 3: Table S3Liver DEGs between BH and BL pigs with biological replicates  Click here for file
Genes (56): DNAJC3, CYP1A2, FKBP5, SERPINA6, OGDHL, UGT1A10, ACOT13, TSKU, DIO1, SDS, TNFRSF12A, TTPAL, MFSD2A, HSPA5, SDF2L1, GSTA2, GMPPB, SOD2, HYOU1, RETREG1, PLIN2, CXCL11, CYP1A1, BHMT2, PDIA4, AIG1, DENND2D, YBX3, CA3, LCN2, TPD52L1, SLC25A47, ASAH2B, FABP1, FXYD1, GALNT2, ITIH4, SARAF, PON3, S100A8, ADH1A, DERL3, HAL, INHBE, GATM, DNAJB11, PTGR1, CYP26A1, PPIF, CXCL2, NUCB2, ST3GAL1, CYP2A6, GSTM5, CRELD2, TBCA

Column: 2049-1891-5-32-S3.xlsx-Sheet1-Homolog_-_Human_Ens_Gene_ID
Genes (80): GSTA1, ST3GAL1, RETREG1, BPHL, SDS, CKAP4, CA3, SEC23A, MT1X, INHBE, PPIF, LRRC59, PTGR1, GALNT2, AIG1, BHMT, UGT1A10, DIO1, ITIH4, SLC22A1, H2BC5, PON3, FXYD1, TMEM52B, STX3, CXCL11, MFSD2A, PPP2R3B, GSTA2, PLIN2, CXCL3, GSTA3, DNAJC3, PON1, OGDHL, IGSF5, TTPAL, CYP1A2, SLC25A47, SLC66A2, SEC61A1, CYP2S1, CYP1A1, SERPINA6, SDF2L1, YBX3, ADH1A, FKBP5, ALPL, TNFRSF12A, GATM, DNAJB11, TPD52L1, ASAH2B, ALAS1, CXCL2, BHMT2, DERL3, TSKU, CRELD2, GMPPB, CYP26A1, LCN2, SARAF, ACOT13, FABP1, NUCB2, HAL, DENND2D, CYP2A7, PDIA4, MT3, GSTM5, HSPA5, HYOU1, TGM3, S100A8, TBCA, UGT1A6, GSTO2

Column: 2049-1891-5-32-S4.xls-spliced_transcripts-PLG
Caption: and 33 primary transcripts were significantly differentially expressed between the two groups (Additional file **4**)  Additional file 4: Table S4Differentially expressed spliced transcripts and primary transcripts  Click here for file
Genes (9): PLIN2, CKAP4, TSKU, MYCL, MFSD2A, STX3, TFF2, CA3, BHMT

Column: 2049-1891-5-32-S4.xls-primary_transcripts-TFF2
Genes (11): MFSD2A, MYCL, PLIN2, FKBP5, BHMT, MBL2, CA3, TPD52L1, TSKU, CKAP4, STX3

Column: 2049-1891-5-32-S2.xls-Sheet1-gene_name
Caption: fatty acid synthesis or lipid metabolism were selected for RT-PCR analysis: ACACA, LDHA, ELOVL6, CYP1A**2**  Additional file 2: Table S2Primer sequences of six genes related to lipid metabolism for qRT-PCR  Click here for file
Genes (5): LDHA, SCD, PDK1, CYP1A2, ACACA
